Paper: PMC11823195 (part 1 of 3)
Gene lists read by software from the paper's tables and supplementary files (Rummagene). Names were converted to human gene symbols, whatever the organism studied; row order is not kept.

Column: 40478_2025_1946_MOESM1_ESM.docx-0-Genetic_variant
Genes (5): CHAT, CHRNA1, CHRNB1, GFPT1, SLC18A3

Column: 40478_2025_1946_MOESM2_ESM.xlsx-Tabelle1-Unnamed_1
Genes (7): CRISP3, ELANE, LTF, OLFM4, PF4, PF4V1, PPBP

Column: 40478_2025_1946_MOESM2_ESM.xlsx-Tabelle1-Unnamed_9
Genes (36): AKR1B1, BANF1, COX5A, COX5B, DAD1, GOLT1B, GP9, GPR84, GZMH, HINT2, HMGCL, KRT1, KRT10, KRT2, LYPLA1, MOB4, MT-ND4, MTPN, NAXE, NUTF2, PGLS, PRF1, PSAP, PSMD5, PTMA, RBM12, RNH1, S100A10, SEC24C, TGFB1I1, THOC1, TMSB10, TMSB4X, TRAF3IP3, UQCRC1, ZYX

Column: 40478_2025_1946_MOESM5_ESM.xlsx-Gene_Targets-target_symbol
Genes (2056): AAGAB, ABCC5, ABCF1, ABHD14B, ABR, ABT1, ACAP3, ACLY, ACSL3, ACSL4, ACSL5, ACTB, ACTG1, ACTL6A, ACTR2, ACTR3, ACVR1, ACVR1B, ACVR2B, ADA, ADAM10, ADAM23, ADAM9, ADAMTS10, ADAMTS15, ADAMTS5, ADCY6, ADGRD1, ADGRG1, ADGRG2, ADGRG6, ADGRL4, ADIPOR2, ADIRF, ADRA2A, ADRA2C, ADRB2, ADRM1, ADSL, ADSS2, AEN, AFTPH, AGO1, AGO2, AGO3, AGPAT1, AGRN, AGTR1, AHDC1, AHI1, AHNAK, AKAP8, AKIRIN1, AKR1A1, AKT1, AKT2, ALDH18A1, ALDH1B1, ALDOA, ALG3, ALG8, ALMS1, AMD1, AMFR, AMOT, AMOTL2, ANAPC1, ANGEL2, ANGPT1, ANK3, ANKFY1, ANKH, ANKHD1-EIF4EBP3, ANKIB1, ANKRD1, ANKRD12, ANKRD27, ANKRD36B, ANKRD46, ANKRD52, ANLN, ANO8, ANP32A, ANP32E, ANTXR1, ANXA2, AOX1, AP1AR, AP1G1, AP1M1, AP2A1, AP3M1, APAF1, APBA2, APC, APH1A, APLP1, APLP2, APOLD1, APPBP2, AQP3, ARB2A, ARCN1, AREL1, ARF4, ARHGAP18, ARHGAP28, ARHGAP5, ARHGDIA, ARHGDIB, ARHGEF39, ARHGEF9, ARID1A, ARID1B, ARID3A, ARID3B, ARL2BP, ARL5A, ARL5B, ARMCX3, ARPC2, ARPC3, ARPP19, ARRDC3, ASAP1, ASCC3, ASH1L, ASRGL1, ASXL2, ATF1, ATF2, ATF3, ATF7IP, ATG16L1, ATG9A, ATP13A3, ATP2A2, ATP2A3, ATP2B1, ATP5MK, ATP6V1C1, ATP6V1F, ATP6V1G1, ATRX, ATXN1L, ATXN7L3B, AURKA, AURKB, AZI2, B3GALNT1, B3GNT5, B4GALT1, B4GALT3, B4GALT6, B4GAT1, BACH1, BAG1, BAG2, BAG4, BARD1, BAX, BAZ1A, BAZ1B, BAZ2A, BBC3, BBLN, BBOF1, BBS10, BBX, BCAP29, BCAT1, BCAT2, BCL10, BCL2, BCL7A, BCL9, BCOR, BCORL1, BDNF, BEST2, BHLHE40, BIRC3, BLOC1S1, BLOC1S6, BLVRB, BMF, BMP4, BMPR2, BOK, BPTF, BRCA1, BRD10, BRD3, BRMS1L, BRPF3, BRWD1, BTBD3, BTBD7, BTG2, C17orf75, C1orf21, C3, C3orf80, C5orf24, C5orf46, C6orf120, C6orf136, C6orf62, C9orf40, CA2, CA5A, CACNA2D3, CACNB4, CACUL1, CADM1, CADPS2, CALD1, CALHM6, CALM1, CALM2, CALM3, CALU, CAMTA1, CAND1, CANX, CAPNS1, CARF, CASP3, CASP8AP2, CAVIN1, CBL, CBLN2, CBX5, CCDC152, CCDC6, CCDC71L, CCDC80, CCDC91, CCDC9B, CCL2, CCN2, CCNA1, CCNA2, CCND1, CCND2, CCNE2, CCNF, CCNJ, CCNK, CCNY, CCR7, CD164, CD2AP, CD46, CD59, CD70, CDC25A, CDC34, CDC42EP3, CDC42SE2, CDC50A, CDCA8, CDCP1, CDH12, CDK13, CDK2, CDK4, CDK6, CDKAL1, CDKN1A, CDKN1B, CDKN2A, CDKN2B, CDS1, CDT1, CDV3, CEBPA, CEMIP2, CENPA, CENPB, CENPL, CENPT, CEP126, CEP290, CEP350, CEP44, CEP57, CERCAM, CERS2, CERS6, CFL1, CFL2, CGA, CHAMP1, CHCHD10, CHCHD7, CHD1, CHD7, CHD8, CHEK1, CHEK2, CHL1, CHMP1B, CHMP2B, CHPF2, CHRNA9, CHRND, CHST11, CHST3, CIAO2A, CITED2, CITED4, CKAP4, CLCN3, CLDN1, CLGN, CLIC3, CLINT1, CLK4, CLN6, CLNS1A, CLOCK, CLPTM1, CLPX, CLTC, CLUH, CNBP, CNIH1, CNNM3, CNOT1, CNOT11, CNOT2, CNOT4, CNOT6, CNOT9, CNRIP1, CNTRL, COIL, COL12A1, COL15A1, COL1A1, COL3A1, COL4A2, COL5A1, COLGALT1, COMMD2, COMTD1, COPA, COPG1, COPS7B, COQ10B, CORO1C, COX14, CPA4, CPEB1, CPEB2, CPEB3, CPEB4, CPS1, CPSF7, CRAMP1, CREB1, CREB3, CREB3L2, CREB5, CREM, CRIP1, CRK, CRKL, CRMP1, CRTC3, CRY2, CRYBG3, CS, CSNK1E, CSRP2, CTDP1, CTDSP2, CTDSPL, CTH, CTHRC1, CTNNA1, CTNNB1, CTPS1, CTPS2, CTSA, CTSC, CTSZ, CTTNBP2NL, CUL1, CUL2, CUX1, CXCL1, CXCL8, CXCR4, CXXC5, CYB561, CYFIP2, CYLD, CYP2J2, CYSRT1, CYSTM1, DAPK1, DBT, DCAF12, DCAF15, DCAF16, DCBLD2, DCLK1, DCP2, DCTN5, DCUN1D2, DDAH1, DDHD1, DDIT3, DDIT4, DDX17, DDX3X, DDX6, DEDD, DELE1, DENND5A, DEPTOR, DGKA, DHCR24, DHTKD1, DHX15, DHX30, DHX33, DHX34, DHX36, DIABLO, DICER1, DIP2B, DIPK1A, DIPK1B, DKC1, DKK1, DLAT, DLC1, DLG5, DLGAP4, DLX3, DMBT1, DMXL2, DNA2, DNAH14, DNAJB1, DNAJB11, DNAJB9, DNAJC10, DNAJC11, DNAJC12, DNAJC14, DNAJC27, DNM2, DOCK7, DOLK, DPF2, DPH3, DPH6, DPM2, DPYSL3, DPYSL5, DRG2, DROSHA, DSG2, DSPP, DST, DUSP1, DUSP18, DUSP2, DUSP23, DUSP4, DUSP5, DUSP7, DYNC1H1, DYNC1LI2, E2F1, E2F2, E2F4, E2F5, E2F6, ECHDC1, EDEM1, EDEM3, EDN1, EEA1, EEF1A2, EEF1D, EEF2, EEIG2, EFHD2, EGFR, EGLN2, EGR1, EGR2, EHD2, EHD4, EHMT1, EI24, EIF1, EIF1AD, EIF2AK2, EIF2AK3, EIF2S3, EIF3D, EIF4B, EIF4EBP2, EIF4G2, EIF5, EIF5A, EIF5A2, EIF5B, ELF4, ELK1, ELK4, ELL, ELMO1, ELOVL6, ENAH, ENC1, ENG, EP400, EPB41, EPB41L1, EPB41L3, EPC1, EPCAM, EPDR1, EPG5, EPHA4, EPHA5, EPHA7, EPHX4, EPPK1, EPS15, ERBIN, ERC1, EREG, ERGIC2, ERO1A, ERRFI1, ESD, ESPL1, ESYT1, ETHE1, ETS1, EVA1A, EXOC4, EXOSC8, EYA1, EZH2, FADS3, FAIM, FAM120A, FAM169A, FAM171A2, FAM171B, FAM217B, FAM222B, FAM43A, FAR1, FAS, FAT1, FAT3, FBL, FBLN5, FBN1, FBXL16, FBXL19, FBXL5, FBXO11, FBXO22, FBXO32, FBXO33, FBXO45, FBXO46, FBXO6, FBXW11, FBXW7, FCHO2, FEM1B, FEM1C, FGD6, FGF9, FGFR1, FGFR3, FHIP2A, FIGN, FKBP1A, FKBP5, FKBP8, FKTN, FLAD1, FLCN, FLI1, FLNA, FLNB, FLOT1, FLOT2, FLVCR1, FMN2, FN1, FNBP4, FNDC3A, FNDC3B, FOS, FOSL1, FOXF1, FOXF2, FOXK1, FOXN2, FOXO1, FOXO3, FOXP1, FOXP2, FOXQ1, FOXRED1, FRMD5, FRS2, FSTL1, FSTL4, FUCA1, FUT8, FXR1, FXYD5, FZD10, FZD2, FZD3, FZD5, FZD7, FZD8, G0S2, G3BP1, G6PD, GABBR1, GALNT11, GALNT2, GAN, GAPVD1, GAREM1, GARS1, GATA6, GATM, GBF1, GBP2, GDA, GDAP1, GDE1, GEMIN7, GFM1, GFM2, GFPT1, GGA2, GGA3, GGH, GHDC, GIPC1, GIT2, GJB3, GJC1, GLB1, GLE1, GLIPR2, GLMN, GLO1, GLS, GLUD1, GMFB, GMNN, GNA13, GNAI2, GNG5, GNGT1, GNPDA1, GNS, GOLGA4, GOLIM4, GOLT1B, GORAB, GOT1, GPATCH8, GPBP1L1, GPC5, GPHN, GPM6A, GPR63, GPRC5A, GPRIN3, GPX3, GPX7, GREB1L, GRHPR, GRK2, GRPEL1, GRPEL2, GSK3A, GSK3B, GSPT1, GSTO1, GTF2B, GTF2H3, GTF3C4, GXYLT1, GYG1, GYS1, H1-0, H1-10, H2AC14, H2AX, H2AZ2, H2BC12, H2BC8, H4C3, HACD2, HACE1, HAND1, HAPSTR1, HARS1, HCFC1, HDAC4, HEATR5A, HEBP2, HECTD1, HECTD3, HELLS, HERC5, HERPUD1, HHIP, HIC2, HIF1AN, HIPK2, HIPK3, HIRA, HIVEP1, HIVEP2, HMGA1, HMGA2, HMGB2, HMGCS1, HMGN5, HMGXB3, HMOX1, HNRNPDL, HNRNPF, HNRNPH1, HNRNPL, HNRNPU, HNRNPUL1, HOMER1, HOMER2, HOXA1, HOXA10, HOXA11, HOXA13, HOXA9, HOXB6, HOXB7, HOXC10, HOXC11, HOXC13, HOXC8, HOXD10, HPGD, HPS3, HRAS, HRCT1, HS6ST3, HSBP1L1, HSD17B12, HSD17B7, HSF1, HSP90B1, HSPA14, HSPA5, HSPG2, HSPH1, HTRA1, HTT, HUWE1, HYCC2, HYI, IARS1, IER2, IFITM3, IFNB1, IFT122, IGDCC3, IGDCC4, IGF1, IGF1R, IGF2, IGF2BP1, IGF2BP2, IGF2BP3, IGFL1, IGSF10, IGSF3, IL1R1, IL20RB, IL32, IL6, IL6R, ILK, IMP4, INA, INHBE, INIP, INPP4B, INPP5F, INPPL1, INSIG1, INSR, INTS6L, INTS7, IQGAP2, IREB2, IRF2, IRF8, IRF9, IRGQ, IRS1, IRS2, IRS4, ISL1, IST1, ITGA5, ITGAV, ITGB1, ITGB4, ITPR1, ITPRID2, JADE2, JAG1, JAK1, JAK2, JAZF1, JMY, JOSD2, JUP, KANK4, KANSL1, KARS1, KAT5, KATNAL1, KAZN, KBTBD2, KBTBD7, KCNJ2, KCNN4, KCTD12, KCTD16, KCTD3, KCTD5, KDELR1, KDM2B, KDM3B, KDM5B, KDM5C, KDM6A, KDM6B, KHSRP, KIAA0930, KIAA1549, KIAA1586, KIF2A, KIF3A, KIF5C, KIFC2, KLC1, KLF10, KLF15, KLF3, KLHL15, KLHL4, KLHL42, KMT2B, KMT2C, KMT2D, KMT5B, KPNA2, KPNA5, KPNB1, KRAS, KRT14, KRT77, L1CAM, L2HGDH, LAMA1, LAMC1, LAPTM4B, LARP1, LASP1, LBH, LBR, LCN2, LCOR, LDHA, LDLR, LDOC1, LEMD3, LENG8, LEPROT, LEPROTL1, LGALS8, LGR4, LGR5, LIMA1, LIMD1, LIMS2, LIN28A, LIN28B, LIN54, LMBR1L, LMNB1, LNPEP, LONP2, LOXL1, LPAR1, LPAR3, LPGAT1, LPIN1, LPP, LRBA, LRCH3, LRIG1, LRIG2, LRIG3, LRP12, LRP4, LRRC4, LRRC41, LRRC47, LRRC8A, LRRC8B, LSR, LY6G5C, LYPD1, LYPD6B, LYSMD3, LZTS3, MACIR, MACROH2A1, MAGEA11, MAGI2, MALL, MAMDC2, MANF, MAP2K2, MAP2K4, MAP3K1, MAP3K2, MAP7, MAP7D1, MAPK1, MAPK6, MAPK8, MAPKAP1, MAPKAPK2, MAPRE2, MAPRE3, MARCHF7, MARCKS, MARCKSL1, MARK2, MARK4, MARS1, MARS2, MASTL, MAT2A, MAVS, MAX, MAZ, MBD4, MBNL1, MBNL2, MCAT, MCL1, MCM3, MCM3AP, MCM4, MCM6, MCOLN2, MCTP1, MDM2, MDM4, ME1, MEAF6, MEAK7, MED13L, MED14, MED19, MED21, MED24, MED28, MED30, MED4, MED6, MED8, MEF2D, MET, METTL3, MFAP3, MFAP3L, MFAP5, MFSD1, MFSD12, MGAT4A, MGLL, MIB1, MICB, MIEF1, MIGA1, MINK1, MITF, MKI67, MLH1, MLLT10, MLLT11, MMACHC, MMS22L, MOB1A, MOB1B, MOB3B, MOCS3, MORF4L2, MPDZ, MPHOSPH8, MRGBP, MRPL2, MRPS2, MRPS33, MRPS9, MSH6, MSL1, MSL2, MSLN, MST1R, MT-ATP6, MT-CO1, MT-ND5, MT-ND6, MTA1, MTCL1, MTDH, MTERF3, MTF2, MTHFD2, MTMR12, MTMR3, MTMR9, MTNAP1, MTOR, MTPN, MTSS1, MTUS1, MTUS2, MTX3, MUC1, MUC16, MVP, MYADM, MYC, MYCBP, MYCBP2, MYH9, MYL9, MYLIP, MYO1B, MYO1E, MYO5C, MYO6, MYO9A, MYO9B, MYOCD, MYOF, MZT2B, N4BP2, N4BP2L2, NAA15, NAA20, NAA30, NAA50, NACC2, NADK, NAMPT, NAP1L1, NAP1L5, NARF, NARS1, NAT14, NBEAL2, NBN, NCAPD2, NCKAP1, NCKAP5L, NCOA2, NCOA3, NCOA4, NCOR1, NCOR2, NDC1, NDRG1, NDUFAF7, NDUFB5, NDUFV3, NEDD4L, NEGR1, NEMP1, NFAT5, NFE2L2, NFIA, NFIB, NFKB1, NFS1, NHERF1, NHLRC3, NIBAN1, NIBAN2, NID1, NIPA1, NKRF, NLK, NME4, NME6, NMT1, NNT, NOC3L, NOG, NOL4L, NOL6, NOLC1, NOP10, NOTCH2, NOX4, NPAT, NPDC1, NPHP3, NPM3, NPNT, NPR3, NPTX1, NR1D2, NR2E1, NR3C1, NR3C2, NR4A1, NR4A2, NR6A1, NRARP, NRAS, NRBP1, NRN1, NRSN2, NTM, NUBPL, NUCB1, NUCKS1, NUCLEOLIN, NUDT6, NUFIP2, NUP153, NUP155, NUP214, NUP50, NUP58, NUP62, NUPR1, NWD1, NXPE3, OGT, OLFM1, OLFML2A, ONECUT2, ORMDL2, OSBPL10, OSTF1, OTUD3, OTUD6B, OXA1L, OXR1, OXSR1, P2RX4, P2RX5, P2RY2, P4HA2, PAAF1, PABIR1, PACS1, PAFAH1B1, PAFAH1B2, PAG1, PAICS, PANK1, PANK3, PAPOLA, PAPPA, PARD3, PARD6B, PARP1, PARS2, PATL1, PAX6, PBRM1, PBX1, PBX2, PBX3, PCBP1, PCBP2, PCBP4, PCDH7, PCDH8, PCDHAC2, PCGF3, PCM1, PCMT1, PCNP, PCNX1, PCNX2, PCNX3, PCOLCE2, PCSK9, PCTP, PCYOX1, PDCD4, PDCD6, PDE12, PDE1A, PDE3A, PDE4D, PDE7B, PDGFB, PDGFC, PDGFRA, PDHX, PDIK1L, PDK4, PDLIM7, PDPR, PDS5A, PDZD2, PEF1, PEG10, PEX11B, PEX12, PFKFB2, PFKFB3, PFN1, PGM2L1, PGM3, PGRMC1, PHACTR2, PHAF1, PHB2, PHF13, PHF19, PHF21A, PHKA1, PHLDB2, PHOSPHO2, PICALM, PIEZO2, PIGC, PIGM, PIGT, PIK3C2A, PIKFYVE, PIP4K2C, PITPNC1, PITX2, PKD1, PKIB, PKN2, PLA2G4A, PLAC8, PLAG1, PLAGL1, PLAGL2, PLCB3, PLCD3, PLCXD3, PLD1, PLD3, PLEC, PLEKHA1, PLEKHA8, PLEKHB2, PLK1, PLK2, PLOD2, PLPBP, PLPP4, PLPPR2, PLXNA1, PLXNA2, PLXNA3, PMAIP1, PNISR, PNKD, PNPLA3, PNPO, PNRC1, POGK, POGLUT2, POLH, POLL, POLR1E, POLR1F, POLR1G, POLR2A, POLR2C, POLR2D, POLR2M, POLR3A, POLR3D, POM121, POM121C, PON2, POU2F1, PPDPF, PPM1E, PPP1CA, PPP1CB, PPP1CC, PPP1R12A, PPP1R14B, PPP1R15B, PPP1R9B, PPP2CA, PPP2CB, PPP2R1A, PPP3R1, PPP4C, PPP4R3A, PPP6R3, PPRC1, PRDM1, PRDM4, PRDM5, PRELID1, PRICKLE3, PRKAA1, PRKAB2, PRKACB, PRKAR1A, PRKAR2A, PRKAR2B, PRKCSH, PRKCZ, PRMT2IP, PRMT5, PROSER3, PRPF31, PRPF38B, PRPF8, PRRG4, PRSS21, PRTFDC1, PRTG, PRUNE2, PSD3, PSIP1, PSMB2, PSMB3, PSMD11, PSMD8, PSME3, PTEN, PTGES2, PTGR3, PTGS1, PTGS2, PTPN13, PTPN4, PTPRJ, PUM1, PURA, PUS1, PVR, PWWP2A, PXDN, PXK, PXN, PXT1, PYGO2, QARS1, QKI, RAB11B, RAB21, RAB2A, RAB3B, RAB3C, RAB3GAP2, RAB3IP, RAB4A, RAB5B, RAB7A, RABEP1, RABGGTA, RAC1, RAD17, RAD23B, RAD51AP1, RAD54L2, RAE1, RALY, RANBP2, RAP2C, RAPGEF6, RARG, RARRES1, RASA2, RASGRF1, RASGRP1, RASSF8, RAVER2, RB1, RB1CC1, RBBP5, RBBP6, RBL2, RBM12B, RBM19, RBM24, RBM3, RBM39, RBM42, RBMS1, RBMS2, RBMS3, RBPMS, RBSN, RC3H2, RCAN2, RCBTB1, RDH10, RDX, RECK, REL, RELB, REPS2, RERG, REST, REV3L, RFC4, RFLNB, RFWD3, RFX7, RGL2, RGPD5, RGS16, RGS17, RHEBL1, RHOB, RHOBTB3, RHOC, RHOF, RHOG, RIC1, RIF1, RIGI, RIMKLA, RIMOC1, RIMS1, RIT1, RITA1, RNASEH2B, RNASEK, RNF111, RNF138, RNF144A, RNF144B, RNF167, RNF182, RNF19B, RNF20, RNF208, RNF213, RNF217, RNF26, RNF38, RNF43, RNF44, RNF8, RNFT1, RNMT, RO60, ROGDI, ROR1, RORA, RPAP1, RPIA, RPL15, RPL35, RPL37A, RPL38, RPN2, RPP25, RPS11, RPS2, RPS24, RPS6KA4, RPS6KB2, RPTOR, RPUSD3, RRAGA, RRAS, RRM2, RRM2B, RRN3, RRP1B, RSBN1L, RSF1, RSPO3, RSPRY1, RTCA, RTL6, RTL8C, RUFY3, RUSC2, RUVBL1, S100A2, S100A3, S100A4, S100P, S100PBP, SAAL1, SACK1A, SACS, SALL1, SALL4, SAMD4B, SAT1, SATB2, SBF1, SCAF1, SCAF11, SCAF4, SCAMP1, SCD, SCYL1, SDR16C5, SEC16A, SEC24A, SEC24D, SEC62, SEC63, SECISBP2L, SEL1L, SELENOI, SELENOW, SEMA3F, SEMA4C, SENP5, SEPTIN9, SERINC3, SERPINE1, SERPINH1, SERTAD2, SESN2, SESN3, SESTD1, SETD1A, SETD1B, SF3A2, SF3B4, SF3B5, SFPQ, SFSWAP, SGMS1, SGMS2, SH3BGRL3, SH3BP5, SH3GLB1, SH3PXD2A, SH3RF2, SH3TC1, SHC1, SHC4, SHISA2, SHMT2, SHROOM3, SI, SIGMAR1, SIK1, SIM2, SIN3A, SKI, SKIL, SKP2, SLC10A7, SLC16A3, SLC16A6, SLC16A7, SLC19A2, SLC1A3, SLC1A4, SLC20A1, SLC25A1, SLC25A13, SLC25A36, SLC25A39, SLC29A1, SLC2A1, SLC2A6, SLC30A7, SLC35A2, SLC35C1, SLC35F1, SLC35F6, SLC35G2, SLC36A4, SLC38A2, SLC39A1, SLC39A13, SLC39A7, SLC43A3, SLC44A1, SLC4A2, SLC4A7, SLC5A3, SLC5A6, SLC61A1, SLC6A8, SLC71A1, SLC7A2, SLC9A6, SLF1, SMAD3, SMAD4, SMAD7, SMAGP, SMARCA2, SMARCA4, SMARCA5, SMARCC1, SMARCD1, SMARCD3, SMC1A, SMC3, SMG1, SMG9, SMUG1, SNAI2, SNAP23, SNAPC3, SNCA, SNRNP200, SNRNP40, SNRPA, SNRPC, SNX30, SOAT1, SOCS7, SON, SORBS2, SOX13, SOX4, SOX5, SOX9, SP1, SP2, SP3, SPATA2, SPATS2L, SPCS3, SPINDOC, SPINK13, SPINK6, SPINT1, SPPL2A, SPR, SPRYD4, SPTBN2, SQOR, SQSTM1, SRCAP, SREK1, SRF, SRGAP2C, SRGN, SRM, SRSF1, SS18, SSBP3, SSH2, SSR1, SSTR2, SSX2IP, STARD13, STARD4, STAT5B, STC2, STING1, STK24, STK32B, STK4, STK40, STOML2, STON1, STX3, STXBP5, STYK1, SUB1, SUCO, SUPT16H, SUSD5, SUV39H1, SV2A, SVIL, SYNC, SYNE1, SYNGR2, SYPL1, TAB2, TACC3, TADA2A, TAF15, TAF5L, TAF7, TAFA2, TAGLN, TAOK1, TAOK2, TAPBP, TBC1D12, TBC1D13, TBC1D2, TBC1D25, TBC1D31, TBC1D9, TBCCD1, TBL1X, TBL1XR1, TBP, TBPL1, TCEAL7, TCF20, TCFL5, TEAD2, TEAD3, TENM2, TENT2, TENT5A, TET3, TFAP2A, TFAP4, TFDP1, TFPI, TGFB1I1, TGFB2, TGFBR1, TGFBR2, TGFBR3, TGOLN2, THAP6, THBS1, THEM6, THTPA, THUMPD1, TIAM1, TJP2, TLCD1, TLCD3A, TLE1, TLK1, TLN1, TLR4, TM7SF2, TM9SF3, TMA16, TMED2, TMED4, TMED5, TMEM101, TMEM115, TMEM131L, TMEM138, TMEM151A, TMEM156, TMEM158, TMEM167A, TMEM185B, TMEM201, TMEM243, TMEM245, TMEM267, TMEM33, TMEM38A, TMEM60, TMEM65, TMEM87A, TMOD2, TMPO, TMPPE, TMTC3, TNFAIP1, TNFRSF10A, TNFRSF10B, TNFRSF11A, TNFRSF11B, TNFSF10, TNFSF9, TNNC1, TNNT1, TNPO3, TNRC6A, TNRC6B, TNS1, TNS4, TOMM22, TOMM5, TOP2A, TOP2B, TOPBP1, TOX, TP53, TP53BP1, TP53INP1, TP53INP2, TPD52, TPD52L1, TPM1, TPM2, TPM4, TPP1, TPP2, TPX2, TRABD, TRAK1, TRAPPC1, TRIB1, TRIB2, TRIM28, TRIM32, TRIM33, TRIM41, TRIM47, TRIM6, TRIM65, TRIM8, TRIO, TRIP10, TRIP12, TRPC1, TRPM2, TRPS1, TRRAP, TSC22D2, TSC22D3, TSEN34, TSKU, TSPAN3, TSPAN8, TSPO, TSPYL1, TSPYL2, TSR1, TTC14, TTC17, TTI1, TTLL11, TUBA1A, TUBG1, TUSC2, TXNDC11, TXNIP, U2SURP, UAP1, UBA1, UBAP1, UBAP2, UBAP2L, UBASH3B, UBB, UBE2D3, UBE2G1, UBE2G2, UBE2I, UBE2M, UBE2R2, UBE2T, UBE2W, UBE3B, UBE4B, UBIAD1, UBL3, UBN2, UBXN11, UBXN7, UBXN8, UFL1, UGCG, UHMK1, ULBP2, UNC5D, UNKL, UQCR10, UQCRFS1, UQCRH, USO1, USP1, USP10, USP13, USP22, USP24, USP34, USP37, USP42, USP47, USPL1, UTP25, UTRN, UTY, VAMP3, VASH2, VAT1, VAV2, VCAN, VCF1, VDAC3, VEGFB, VEZF1, VEZT, VGLL3, VGLL4, VHL, VIP, VLDLR, VPS33A, VPS54, VTI1B, WASF2, WASHC5, WBP2, WDFY1, WDR25, WDR37, WDR48, WEE1, WIPI1, WIPI2, WNK1, WSB1, XAB2, XBP1, XIAP, XK, XPNPEP1, XPO1, XPO6, XPO7, XPOT, XPR1, XRN1, XXYLT1, XYLB, XYLT2, YAP1, YIPF1, YKT6, YOD1, YRDC, YTHDF1, YTHDF3, YWHAB, YWHAE, YWHAG, YWHAH, YWHAZ, YY1, YY1AP1, ZBED4, ZBTB20, ZBTB37, ZBTB39, ZBTB41, ZBTB44, ZBTB5, ZC3H11A, ZC3HAV1, ZC3HAV1L, ZCCHC14, ZCCHC9, ZDBF2, ZDHHC12, ZDHHC18, ZDHHC21, ZDHHC6, ZFAND4, ZFAND5, ZFHX2, ZFHX3, ZFHX4, ZFP36, ZFP36L1, ZFP36L2, ZFR, ZFYVE16, ZFYVE26, ZHX2, ZIC5, ZKSCAN1, ZMPSTE24, ZMYM5, ZMYND11, ZNF107, ZNF112, ZNF12, ZNF124, ZNF142, ZNF146, ZNF184, ZNF217, ZNF260, ZNF264, ZNF280B, ZNF281, ZNF302, ZNF317, ZNF385A, ZNF423, ZNF428, ZNF451, ZNF483, ZNF512B, ZNF518A, ZNF521, ZNF524, ZNF532, ZNF566, ZNF567, ZNF57, ZNF580, ZNF585A, ZNF623, ZNF644, ZNF678, ZNF680, ZNF691, ZNF710, ZNF711, ZNF721, ZNF770, ZNF792, ZNF852, ZNF91, ZSCAN22, ZSCAN29, ZSCAN31, ZSCAN9, ZSWIM5, ZSWIM6, ZXDC, ZYX
